Paper: PMC8847489
Source: Rummagene, which extracts columns of genes from supplementary tables. Genes are given as human symbols even where the study used another organism, and not in the table's order.

Column: 41525_2022_281_MOESM1_ESM.xlsx-S15_-_PharmGKB_QGP_v_gnomAD_AF-Gene
Caption: other world populations represented in the gnomAD v3 dataset (76,156 whole genomes) (Supplementary Data **S15**)  Datasets
Genes (758): ZNF423, MDM4, CSRNP3, PDIA2, TIRAP, ABCC2, SLC18A2, FGF2, MSH3, NOS1AP, TENT4A, ALDH1A2, PRORP, DPYD, PON2, MUC16, HRH1, AKT1, UGT1A10, CNR1, NRG1, CRY1, DCTD, SPG7, FAM177A1, CERKL, FUT2, ARID5B, KIF6, TBXAS1, COMT, SULT1A3, XRCC4, SLC28A2, UGT2B15, RASSF1, TJP1, PTGER3, LDLR, CDH23, TET2, DGKB, DCBLD1, CAT, SLC39A8, SLC14A2, HTR3A, GLDC, TBX21, UGT2A2, UGT1A8, BCHE, BACH1, CES1, HLA-DPB1, XRCC1, SAMHD1, ATP7A, TCF7L2, CD14, ACSS2, CADM2, FTO, DPYS, SLCO1C1, ADCY2, TBXA2R, NT5C2, CCND1, CYP2F1, GRM7, HLA-B, ATM, ABCG1, C9orf72, ATG5, LGALS3, ABCB1, SHPK, CD58, SIRT2, EPB41, TNFAIP3, STX4, SULT1C4, C6, ATIC, FMO1, NR1I2, ERICH3, PYGL, ITGA2, ARRB2, REEP5, CCL2, GCLC, KCNQ1, RXRA, TNFRSF10A, IKBKB, PRSS53, OPCML, TOLLIP, PTGS2, STAT4, SLC44A4, HMGCR, CDA, SLC22A2, CA12, GSTP1, ETFDH, TANC1, KCNQ5, PLEKHH2, PRKCE, TAPBP, AMPD1, ALDH1L1, INVS, MTHFR, AKR1C3, SLC39A14, MSH5, DOT1L, DCAF4, BCL2, SERPINC1, GPR83, TLR5, DSCAM, TEX10, HTR1B, ESR2, ASPH, MDGA2, PRKCB, SLC6A5, ILKAP, CYP24A1, RELA, FCGR2A, ATP7B, NCOA1, RGS4, ADH1B, UGT1A6, RGS2, IL1B, NEDD4L, TNFSF11, VKORC1, MGAT4A, PON1, BDNF, ADGRL3, A2M, PDYN, NRXN1, ABCB5, KCNH2, ST13, EPHA5, TYMP, ADRB1, SULT1A1, FKBP15, CDK1, GALNT14, PIK3R2, CRHR2, NEDD4, NOS2, NBEA, DCK, ANO2, ASIC2, IL16, TOP2A, FAAH, XRCC3, ANKFN1, FCGR3A, CA10, RNF8, SLC22A1, TGFB1, STN1, ZBTB22, IKBKE, ABCA1, MOB3B, ACBD4, NRP2, NAT2, REV1, NUCB2, TWF2, CRTC2, GLA, MAD1L1, ADD1, TRIB3, SLC22A3, HRH3, THSD7B, PGM1, HTR7, DRD1, NOS3, RYR2, ADO, PPCDC, AGTR1, UGT1A7, PRDX4, CHRNA3, MLLT3, STIM1, NQO2, TCF19, RRP1B, TF, THBD, MARCHF9, SCN10A, CHST3, SLC6A2, SLC29A1, CHRNA4, GLP1R, FSIP1, AXIN2, KLRD1, SLC12A3, HTR2A, XPC, GRIN2B, SUGCT, SLCO1B1, ADCY9, NQO1, PTPRM, CYP2C19, SLC22A4, DOP1B, TPMT, UGGT2, PEAR1, HAS3, GGH, SLC1A1, FBXL19, ABCG8, DHODH, ABCC10, ABCC6, CASP7, DNMT3A, HTR6, KCNMB1, BDKRB1, CTLA4, SCARB1, ABCC11, SCN1A, RRM1, ANKK1, CHRNB2, SLC28A3, XDH, P2RY12, UMPS, CYP1B1, SLCO1B3, SV2C, ERCC2, GRIA3, GAD1, KRAS, POLR3G, SHMT1, APOC3, HLA-C, ZNF568, TRAF1, DAPK1, SULT2B1, EPM2A, CYP4B1, IFNL3, CLOCK, F11, PNPLA3, CYP4A11, CNKSR3, FPGS, RORA, SLC30A9, NPHS1, TAB2, SLC22A7, ECT2L, MTTP, LPA, CRP, MYD88, ERCC1, ANKS1B, NR1I3, CYP3A5, SERPINA3, PNOC, EIF2AK4, RAD52, SELE, UGT1A4, DLG5, TREML4, ULK3, CYP1A1, RARG, NTRK2, CTNNA2, CHRNA7, SLC22A6, LRP2, CFTR, TRAF3IP2, GABRA2, RBMS3, GC, CAPN10, TBX2, ATAT1, NT5C3A, DDC, TYMS, ACE, CYP2D6, CLCC1, SREBF1, TP53, SLC19A1, CUX2, DNAAF9, ACTG1, MYLIP, ITPA, FKBP5, ARSA, GBP6, PIGM, CYP2C8, PAPLN, ITGB3, PKD2, E2F7, IL6R, DHFR, DROSHA, CHAT, LRMDA, TLR4, EDN1, ARMS2, ABCC5, XPA, XRCC5, EYS, POLR1G, ABCC1, KCNIP4, F12, IPCEF1, TSC1, C6orf15, MUTYH, VEGFC, CYP2A13, KCNJ6, NRG3, DOCK8, MTRF1L, PEBP4, LEPR, CRHBP, DIAPH3, GRIN3A, AQP2, DTNBP1, CR1, NR3C2, HMMR, MME, PPARD, SLCO2B1, G6PD, PIK3CA, MC1R, SLC4A8, SULT1C3, CYP1A2, SLC47A2, NUDT15, OR52E2, HRH4, ADORA2A, HLA-DPA1, PSMA4, SP1, PICK1, SYT1, SH2D5, ADRB2, IMPDH1, COL18A1, CSNK1E, CFH, PPP1R9A, OPRL1, MIEF2, SERPINA5, ALOX5, NAT1, KCNJ11, STX1B, SLC29A3, OPRD1, CSK, ITIH3, CXXC4, VDR, ERCC5, CDKAL1, SNN, FOLR3, SLC6A12, GRIK4, POLR2A, FGFR4, RFK, GALR1, ADRA2A, C3, HSPA1L, UGT1A9, PDE4D, ZNF565, GABRP, CACNA1E, PGLYRP4, GSK3B, CBR1, PURA, SLC4A1, RRM2, MOBP, CCL11, CRHR1, ZNF385D, CDH2, GRM3, BARD1, IL23R, KNG1, WNK1, EXO1, RGS17, BMP5, PARD3B, CYP2A6, CD84, OPRM1, APOE, HLA-DRB1, IL1RN, RABGAP1L, MAP4K4, TNFRSF11B, PAH, CYP2E1, FCN2, SLC22A8, SACM1L, TSPYL1, KCNJ1, CXCR4, ERBB2, LIG3, HINT1, RGS19, CSMD1, PTGER2, UFSP1, FMO3, VKORC1L1, PIK3R1, TPH2, LPL, HTR3B, ADH1C, HMGCS2, ADRA1A, LTC4S, AQP1, GRK5, CFAP44, CYP2B6, MAP2K4, CACNA1A, PLCG1, SUMO4, MYT1L, TBC1D1, GRID2, TNFRSF1A, HCN1, CYP3A4, SLC22A5, PLCB1, SPOPL, CETP, GNB3, EGFR, GAL, ADRB3, ATP10A, CD33, SLC22A16, PACSIN2, NFKBIA, GP6, CLNK, HTT, IL12A, FABP1, VASP, PRKCA, SLC10A2, SLC6A3, ALOX12, CALU, POR, FHIT, ERCC4, MAP3K1, RGS5, LPIN1, EGF, RABEP1, CDCA3, KMT2E, NELFCD, NEUROD1, POU5F1, RAF1, FSHR, ZNF804A, HSD11B1, SEMA3C, APOB, AGT, GDNF, HLA-G, GP1BA, F3, HNF4A, TLR7, FAM178B, ALDH3A1, POLR2F, CYP3A43, SLCO2A1, SLC47A1, ABCC4, PSORS1C2, HIF1A, PTPRC, UST, FOLH1, GAPVD1, NUBPL, INSR, GGCX, GATA4, CFHR4, VAMP8, CTH, COL26A1, CYP4F2, TLR2, P2RX7, PIP5K1C, IRS1, FBXL17, P2RY1, NUMA1, ZMAT4, ABCG2, VASN, CSNK2A3, SLC6A4, SLC22A12, NRP1, F13A1, OPRK1, CYP4F11, PPARG, DBH, CD69, CTNNA3, C11orf65, GALNT2, ZDHHC7, GALNT17, FGD4, UGT1A3, TUBB1, MED12L, OASL, MAP3K5, PTEN, SCAP, TNFRSF1B, CHRNA5, TBXT, LIPC, GRK4, TXNRD2, HSD3B1, GABRA1, FARP2, IL4R, ADAMTS1, EPHX1, ICA1, UGT2B7, IFNL4, CCHCR1, LGR5, UGT1A1, GATA3, CRYBG2, GPX5, MTR, BST1, GALNT18, ESR1, PSORS1C1, MUCL3, PDE3A, ERBB3, SCNN1B, SCN2A, GRIN1, PTGES, HNMT, CMPK1, NCAM1, MDM2, PTGS1, PTPRD, LEP, ZNF134, SLIT1, HYKK, CYP19A1, GCKR, NFIB, NFATC2, F2, CHIA, KDR, PDE4B, FCER1A, MTHFD1, CXCL8, PPA2, SLC28A1, C1orf167, PIGB, VEGFA, TOP1, IGF2BP2, CEP68, BCL2L11, SH2B3, SLCO1A2, TAS2R16, MAFK, PTGFR, HSPG2, HLA-E, GRAMD1B, ADCY1, RYR1, CTNNB1, DRD3, SOD2, NALCN, SLC31A1, STAT6, NPPA, FLT3, AKR1C4, COL22A1, UGT2B10, KLRC1, ETS2, ABCC8, DRD2, THRA, ABCC3, MTRR, PPARA, OCRL, PRRC2A, ABCB4, IL11, SLC2A2, GRIK3, NR1H3, AGBL4, RRP7A, NOTCH4, ADORA1, NOD2, SLC7A5, GSR, RRAS2, CAMK1D, REV3L, SLC16A7, CACNA1C, SORCS2, CBR3, SLC16A5, AOX1, SERPINE1, ATP2B1, AMHR2, ALDH5A1, IL18, TP53AIP1, CYP2C9, PLA2G4A, INS-IGF2, MED19, SLC12A8, CXCL12, TNFRSF11A, BDKRB2, PRKAG2, COL1A1, HOXC12, XYLT2, COQ2
